Paper: PMC9830831
Source: Rummagene, which extracts columns of genes from supplementary tables. Genes are given as human symbols even where the study used another organism, and not in the table's order.

Column: 13046_2022_2560_MOESM8_ESM.docx-0-Gene_Names
Caption: analysis was performed using an AriaMx Real-Time PCR (Agilent, USA) system following standard procedures. Glyceraldehyde-**3**  Additional file 8
Genes (17): ANKRD22 BAHCC1 CRABP1 DOC2A FGB FXYD3 G0S2 GAPDH GRIN2D HDAC5 MYC PROCA1 PYROXD2 SCARA3 SLC25A35 SUSD2 ZNF264
